Paper: PMC3109299
Source: Rummagene, which extracts columns of genes from supplementary tables. Genes are given as human symbols even where the study used another organism, and not in the table's order.

Column: fmicb-02-00026.nxml--Component
Caption: lack either of the canonical Th1 cytokines, IFN-γ or TNF-α (for summary, see Table **3**)  The contribution of cytokines and chemokines to in vivo murine infection with Francisella tularensis*IFN-γTNF-αIL-17AIL-18IL-4IL-10IL-12p35IL-12p40IL-23p19IL-22Mig/CXCR3CX3CR1
Genes (7): CX3CR1, IL10, IL17A, IL18, IL22, IL23A, IL4
